Paper: PMC4405864
Gene lists read by software from the paper's tables and supplementary files (Rummagene). Names were converted to human gene symbols, whatever the organism studied; row order is not kept.

Column: 12864_2015_Article_1508.nxml--Unnamed_0
Caption: In the lesional psoriatic skin compared to the skin of healthy controls (LP-C), 7,93**2**  Differentially expressed genes in psoriatic lesions compared to healthy controls (LP-C)OAS2PLA2G4EKLK9S100A12LCE3ETGM1OAS3PARP9CRABP2PLA2G4DIL1F9ALOX12BSAMD9IL1F5C10orf99DEFB4AAKR1B10PAPLGLTPKDM6BKYNURRM2ZC3H12ASDR9C7HPSEAPOL6NIPAL4DMDS100A7A
Genes (29): LCE3E, HPSE, KDM6B, CRABP2, SAMD9, KLK9, GPR15LG, ACP7, NIPAL4, ALOX12B, SDR9C7, ZC3H12A, APOL6, OAS2, S100A12, PLA2G4D, KYNU, DMD, IL36RN, AKR1B10, TGM1, PLA2G4E, IL36G, DEFB4A, PARP9, GLTP, RRM2, S100A7A, OAS3

Column: 12864_2015_1508_MOESM1_ESM.xlsx-PH-TedgeR_txt-Table_1S_Comparison_of_lesional_skin_to_the_control_skin
Genes (487): UGT1A10, GSTP1, NAMPT, BOC, OAS1, RNPC3, MX1, AOAH, IFIH1, TICRR, CASP4, MTCL1, SLC7A1, DPP4, MPHOSPH6, SOX5, SAMSN1, ZC3H12A, EPHB2, CYBB, PLA2G3, PPP4R1, COL21A1, DSG3, SACK1A, FZD7, UBE2L6, CSTA, RNASE7, S100A16, P4HB, PSMD2, FNBP1L, KLK13, KLK10, CLCA2, ZFP14, ZFP28, IFITM3, TYMP, RAB31, DUOX1, ANKRD33B, FAM43A, AASS, MYLK, SLC5A1, CNFN, PRSS27, OPHN1, SPRR2A, RIGI, NT5C3A, BMAL2, EPHX3, DDX60L, GNA15, SEMA4B, TTC9, ALOX12B, RHOBTB3, SQLE, MAP6, JAML, CTSA, SDR9C7, LTB4R, ELOVL7, GRN, LFNG, ITSN2, CCL18, DTX3L, LCE3E, TRIM25, TRIM22, APOL6, SFRP2, CMKLR2, FGD4, CD24, CXCL1, WFDC12, DMD, HERC6, FSIP2, UGT1A5, BCKDHB, SPTLC2, IRAK2, MACROH2A1, CLDN8, RHCG, DST, SASH3, DCUN1D3, STAT2, PIK3C2G, IVL, APOL2, PCSK9, WNT5A, GBP1, TUT4, LIFR, RORC, ZNF91, IFI6, CMTM4, LRRN1, TXNIP, IFI44, LRRC8B, CAMK2N1, CLEC7A, KRT77, DIO2, ATP10B, LTF, ZNF138, APOL1, A2ML1, GGH, ASPM, MPEG1, SLURP1, UGT1A9, SPRR2G, MPZL2, S100A11, GAL, TMPRSS4, PRDM1, CD274, KRT6C, ACP7, SOX7, PTPRC, SOX6, TGM3, ABCA12, DSG2, TMEM79, ABCC1, ID4, CARD6, RAI14, SNX22, ZNF254, UGT1A4, TTC39A, ATP6V0D1, ADGRF1, IL36G, AURKA, HAL, ERBB4, PSME2, TPBG, GFOD2, KDM6B, MATN2, RSAD2, TMPRSS13, DYNLL1, SLC9A2, TMEM165, CTSL, ADAR, MAPK13, DEFB4A, NEDD4L, GM2A, TNFRSF21, ADAP2, CFB, ECM1, PDCD4, TGM1, KIT, ARFGEF3, S100A8, PTGER3, MXD1, ARSF, XAF1, PIK3R1, HEPHL1, LCP1, CKAP4, SLC16A1, SERPINB1, ALDH2, JUP, LRRC59, OSMR, HMOX1, CPA4, PLA2G4B, TRANK1, RAN, TMEM47, SH3BGRL3, S100A12, KLK7, SIGLEC1, ZNFX1, LY6D, S100A9, PYGL, MTURN, ALOX5AP, RRM2, CFAP44, GBA1, SAMHD1, SOD2, EFNB2, IL4R, ZNF737, TMC5, ZNF652, RAB3B, EEF2K, S100A14, KLHL18, OASL, CRABP2, IL36A, GJB6, TCN1, SLPI, EIF6, PNP, TRIM14, PI3, IFI27, CSNK1A1, PRLR, CLDN1, PSME1, SP110, ARHGAP32, ZNF721, KYNU, HPSE, EPN3, PLA2G4E, SNTB1, CD3E, FLVCR2, CEP68, GPX2, SLAMF7, BAG3, PHAF1, KIF2C, TOP2A, TNFSF10, ZNF43, PPP1R3B, PPARD, COTL1, KCNK6, SPRR2E, BCL2, ITM2A, PELI2, S100A7, KLF3, RASGRP1, KPNA2, SLC23A2, SMOX, PKP3, EDIL3, ZNF606, TNIP3, GPR15LG, IL7R, KLK9, JADE1, HRH2, FERMT1, ZNF704, SMAP2, CCR5, PRSS3, HAS3, SPRR1B, UGT1A8, EPB41L4B, IL1RN, SPRR2D, NFIB, ADAMDEC1, CMPK2, GGCT, LAPTM5, PTPN14, EPGN, TTC21B, ZC3H6, MPZL3, PTAFR, LMNB1, PTPRE, PPL, SPRR2B, AKR1B10, RNF180, S100A7A, TRPV3, GJB2, NFKBIZ, TUBA1C, KLK11, PARP9, FAM110C, TMEM40, CLDN16, TLE3, CARHSP1, EHF, CENPF, LAD1, SPRR1A, TRIM2, GDA, CCND1, PDZK1IP1, HMGA2, UPP1, BIRC5, BHLHE41, GDPD3, IFIT1, OAS3, STAT1, DUSP14, LMO7, ATP6V1B2, KIF20A, GPR12, TUBB6, CERS6, MYD88, DUOXA1, PIM1, ZNF135, PLK1, XPC, PDK3, NCCRP1, GCNT4, UGT1A1, MELK, IKZF1, PLBD1, PLA2G4D, WDR35, MKI67, IFI44L, BCAR3, TMEM45B, VMP1, CD68, ARHGEF28, TFDP2, SLC8A1, OAS2, ADAMTSL3, SERPINB3, UGT1A7, STAT3, CTSB, ANKRD12, MAPKAPK3, TMEM245, PARP14, USP54, AFAP1L2, UGT1A3, SLC39A6, MFHAS1, MLKL, JUNB, SPRR2F, IDO1, SLC26A9, GRHL3, IFI16, SCD5, SAMD9, SMPD3, WDR72, MACROD2, MS4A6A, SERPINB13, NLRX1, PGLYRP4, IFIT3, KLK8, TPX2, RGMB, SERPINA1, ZNF493, LCE3D, NFKB1, FAM234B, RHOG, FOXRED2, LYZ, CCDC146, CCNB1, KNL1, MAP3K9, CRIM1, TXNDC5, IL36RN, SENP7, CDC25B, LYN, SLC7A11, KRT6A, DNASE1L3, GBP5, DOCK2, FGFBP1, PPARGC1A, SHC1, JMJD7-PLA2G4B, DDX60, FCHSD1, IRF9, ARG1, SERPINB4, PTTG1, C1R, CTSC, CXCR2, PGLYRP3, INA, CACNA1G, KRTDAP, ZNF577, LGMN, AMMECR1, PGM2, NOD2, CCL27, S100A2, SLC6A14, SQOR, IL12RB2, PCGF5, SOX9, AQP3, FPR3, FBXO45, C1S, SLC7A5, FOSL1, IRF8, ZNF83, HLA-DPB1, GPD1L, RAB25, TMEM86A, GALNT6, NAALADL2, ITGB8, KRT16, SCO2, KCTD11, NIPAL4, GLTP, IFI30, TMPRSS11D, LYPD3, NABP1, EPHA2, ZNF273, VCP, SFN, DSC2, KCNK10

Column: 12864_2015_1508_MOESM3_ESM.xlsx-PT-TedgeR_txt-Table_3S_Compariosn_of_the_non-lesional_skin_of_psoraiss_patients_with_normal_skin_of_the_healthy_controls
Genes (481): CCDC47, CD46, ARMCX3, TFDP2, SUSD4, CSTA, SERPING1, ADGRA3, PCCB, STMN2, ELOVL5, PDGFRB, TGM3, UGT2A2, MFAP5, NADK2, SAMHD1, TGM1, CD209, MX1, PRICKLE2, CTNNB1, ZC3H4, C1QTNF7, SLC39A8, ZIK1, PODN, PTAFR, TF, ALOX12B, SLC27A6, KLHL23, ZNF675, SPRR2A, SPRR2E, BMP4, GPR15LG, RNF14, ENC1, S100A13, LSAMP, SPTBN2, SLC7A1, ACER3, GPAT4, ANXA11, ACSL1, PNMA8A, JUNB, TATDN3, MIGA1, NAV1, SRD5A1, SORL1, FEN1, ZNF714, KCNJ16, NFE2L2, HLCS, STXBP4, BAIAP2, MIB1, ANK2, TMEM164, LVRN, IL36RN, S100A12, WFDC12, TM9SF3, LMBR1, HMGA2, HADHB, ISOC1, PCMTD1, SLC39A11, LTB4R, SEMA6A, S100A8, ZNF189, LUM, DOCK2, CYP4B1, AKR1B10, PPM1A, JMJD7-PLA2G4B, ZNF737, ARFGEF2, ZNF606, OTUB1, ALDH1L1, RTN4, TMEM245, OAS2, ITGAV, TLR4, MMP14, AKT2, ADGRL3, BAG3, ECM1, DCN, TFRC, DZIP1, HINT3, STAB1, C3orf70, SPRR2F, ACAA2, KRT16, EPGN, ESPL1, PTPN14, TAX1BP1, SLC12A2, ZNF43, UGT2A1, LOXL4, SEMA5A, AMPD2, PLA2G4D, RRM2, DLD, MAP2K3, ITM2A, STK39, JCAD, UBE2L6, STRBP, APOL6, MITF, MAMDC2, SFRP2, TMEM135, GSDMC, PLAGL1, TWIST2, FBLN2, FLVCR2, GSTP1, SGK2, KCTD11, CD248, GLDC, CCNG2, CCBE1, RSAD2, EXOC8, GSK3B, IFI6, TXNIP, SEPTIN11, MYLK, ABL1, TLDC2, CLIC1, ALG14, CD274, CFH, EFNB2, ABCA6, ACAT2, IKZF1, ARMC6, CARHSP1, FBLN5, PPM1K, RDH11, LAMA2, TNIP3, KLF3, MTURN, FAM180A, CADPS, NET1, GPC6, HBA2, SLC9A2, ZNF493, IL36G, RNASE7, PPARA, CRABP1, SPOCK1, SARAF, GATM, CP, S100A9, KIF18B, FDPS, FOXC1, HDAC7, ZNF24, DDX60L, NDUFB5, RRP12, PLP2, GRHL3, PRKACB, TMEM97, RBCK1, MSMO1, SLC14A1, PIK3R5, AOX1, RECK, LRP1, DMD, IL7R, TCN1, VNN2, KLK9, KLK11, NPL, NIPAL4, HSD17B12, CD3E, CD163, CPEB3, HEPHL1, SEC62, ADAM33, PDCD4, GLTP, EPPK1, REEP4, KCNK6, ZNF91, IL4R, RAPGEF4, ALDH9A1, LCE2C, PLA2G4E, HIBADH, IARS2, EMD, NEBL, DPP4, GDA, PIK3C2B, EGR2, LCE3D, KYNU, TMEM40, FNBP1L, LY75, RNASE1, FKBP10, SOX9, CD164, REV3L, FMO5, SLC36A1, LCE3E, SIAH3, HDAC5, ISLR, GK5, PRG4, PGRMC1, FBN1, TMEM87A, SSC5D, CEBPB, FZD1, PTPRQ, KLK8, PDK3, HBB, IFI44, KIT, SPRR2B, HMGCS1, LEPR, NOVA1, ADGRG7, SHOC2, ADAMTSL4, TMEM79, OAS1, SEC22B, MCCC2, TM9SF2, SORT1, FSIP2, ZNF365, TRIM2, PPP1CB, ALOXE3, GAL, SDHD, CPD, GGT7, KAZN, CCDC9B, PLA2G4B, CCDC91, SCNN1A, ZNF254, SPRR2D, NIPSNAP2, PI3, MC5R, SEMA4B, MAN1A1, PPM1B, ZNF664, KPLCE, SGCB, EPS8L1, FGFBP1, ADCY7, CD59, MMP2, LYZ, SLC26A2, AUP1, FSTL1, BNIPL, EPCAM, ZDHHC2, MS4A6A, SAMD9, HEMGN, ERBB4, STK16, RASSF7, IGSF10, SCARA5, CIART, GSN, PER3, S100A7A, PLA2G2A, PRKAR1A, SASH3, DBT, CACNA1G, SH3BGRL2, LFNG, NEDD4L, IFI27, NT5E, PHRF1, SYNE1, SERINC1, SLIT3, MFAP4, C1R, DEFB4A, SPRR2G, XPNPEP2, TMC5, ETV1, CNTN4, FZD7, MCM7, LIPM, COL6A2, MINK1, CYTIP, OXGR1, CST3, CADM3, DSG2, SERPINB3, HOXD11, AEBP1, BCKDHB, PTPRC, AMPD3, IDH1, NDUFS1, MXRA8, ADAR, KDM6B, APMAP, C1S, CMTM4, MYEF2, DNM1, TBX5, SYNJ2BP, WIF1, FAP, SKAP2, PLIN5, SGSM2, IGFBP6, IL16, IDI1, SVEP1, HAS2, COL11A1, PLA2R1, GGPS1, DUOXA1, SLC7A11, SC5D, LOX, DUOX1, PKP3, PLPP3, SUCLG2, CNFN, F13A1, SLC26A7, A2ML1, INSIG1, NBEAL2, PTGIS, NFIB, RASSF5, TLCD4, ACSL3, LTBR, CRIM1, ASRGL1, PCYOX1, PNLIPRP3, HERC6, MTARC1, FBLN1, FABP7, SIGLEC1, SBK1, SNX33, PPL, ZBTB44, ANPEP, HAL, NPR2, PCOLCE2, PDHA1, TSPAN6, OAS3, NUS1, PRODH, ACYP2, LRFN5, ALOX15B, PARP9, SNED1, PLP1, CASK, OSR2, OLFML1, FA2H, NCAN, KRT6C, PMP22, SERPINB4, STAT3, RUBCN, LTBP2, CCN5, LCE2A, CPA4, IL20RB, SH3RF2, SCP2, IRF9, PDGFRA, LTBP4, C3, MAP1A, SPOPL, PTBP1, CDKL2, SKIC2, EHBP1, NNT, ARL15, ZNF117, CS, PHOSPHO2, PVR, PRKN, EXOC3, IRF8, S100A7, CTSK

Column: 12864_2015_1508_MOESM2_ESM.xlsx-Sheet1-Table_2S_Comparison_of_lesional_skin_to_non-lesional_skin_of_the_psoriasis_patients
Genes (487): UPP1, STAT1, SERPINB4, ZNF138, KNL1, SERPINB3, A2ML1, SPRR2F, KCNK6, RHCG, KIF21A, IL19, ADAMDEC1, PARP9, STUM, OTUB2, SCIN, PLA2G3, SPRR1A, LCE3D, AHNAK2, F3, TIMP3, RAB5IF, LAMA5, TTC9, EIF6, LRIT2, IFIH1, CRY2, NCALD, IL36G, MAP6, GCNT4, NPM1, EREG, DNAJB6, GM2A, HIF1A, LDB1, THBD, APOL6, TGM3, XPC, UGT1A4, DZIP1L, HERC6, NCCRP1, ASPM, BHLHE41, ATP6V1G1, SPRR1B, PARP14, ADRB2, KRT16, CHI3L2, RAB3B, CYP4F22, OR2T11, LCN2, IFI6, SLC7A1, DSC2, PPARD, BOC, S100A7A, JADE1, SAMSN1, UGT1A7, MELK, CHP2, UGT3A2, LAMP3, LY6D, IL11RA, PDZK1IP1, SPTSSA, LTF, EXPH5, CFAP44, CD24, BTC, CCL27, CXCL9, CCND1, HMOX1, UGT1A1, LRIG3, KRT6C, INA, IFI30, HBA2, WNT5A, WIF1, TUBA1C, QSOX1, VSNL1, ACP7, TMEM45B, TPPP, PRSS3, PTGER3, LONRF1, ARHGEF10, PLA2G4E, AQP3, SOD2, KRT17, FCHSD1, EZH1, VSIG10L, FHL1, PHYHIP, ZC3H6, IL36A, DBI, TTC21B, SYNE1, AMMECR1, ENTREP1, ANKRD33B, ERO1A, SPTLC2, SLC6A14, GJB4, PTAFR, TSHZ2, IL17RE, CRIP1, SAMD9, ITPR2, RASGRP1, EPN3, UGCG, LYPD6B, SYNE2, PLK1, ANKRD18A, PPIF, STS, KPNA2, TMPRSS4, ATP1A2, SACK1A, MXD1, ABCA12, SUN1, GCH1, PLEK, EEF2K, PLEKHG5, HSPA8, BCAR3, PPARGC1B, DDX60L, RIPK4, SENP7, OAS3, FGFBP1, LRRC55, STEAP4, FAM110C, CDHR1, RAB27A, SMPD3, PYGL, MMP28, CASP4, GRN, ABCC1, TTC39A, ATP10B, NUSAP1, PRSS27, KLK6, KLK10, AKR1B15, NLRX1, UGT1A9, NAMPT, CMPK2, CLEC7A, GJB6, EPHX3, SOX5, GALNT6, KLK13, GBA1, PAMR1, TMEM255A, BLNK, MAPK6, MPZL2, GFOD2, SQOR, NAB1, TRANK1, PSMA5, TXNDC5, FLVCR2, COL4A5, FGD4, LDLR, SPRR2E, TMEM86A, P4HB, CENPF, TCEA3, LYN, LCE3E, LYZ, MPHOSPH6, VMP1, ZNF91, ST7L, HSPA4, EIF4E3, UGT1A8, ENTPD7, CLPX, MAGI1, TOP2A, ATP12A, S100A2, H1-1, RAB31, MICALL1, PDK4, NETO2, ABCA5, IFI16, FZD5, PRICKLE2, ELOVL7, HRH2, UBE2L6, HAL, GDA, KRT6A, TMEM237, RRM2, ZNF518B, SERPINB13, OVOL1, HIF3A, TNNI2, DTX3L, IL1RN, PGLYRP4, ADAP2, CHRNA9, RAN, FRMD4A, CNTNAP3, CYBB, CALML3, RETREG1, FAM43A, ARSF, RAI14, TGFBR3, ID4, TNIP3, HLA-DPB1, TLN2, DST, NLRP1, CLEC3A, CNKSR2, COBL, SLC23A2, METTL9, CDON, CENPE, SNX22, GPR15LG, ZNF83, KYNU, FPR3, TNIP1, HIGD1A, CKAP4, NRXN1, PLBD1, APOD, S100A7, UBE2F, CNN2, SORBS1, IGSF3, HK2, GSDMA, BMAL2, TUBB6, LUZP2, AKR1B10, GOT2, CMYA5, CCNB1, ADCY2, VNN1, PRDM1, SH3BGRL3, FBXO45, KLK9, ZNF273, SLITRK6, ARHGEF28, USP54, SPRR2B, CYP24A1, AURKA, CASP7, CLCA2, SLC26A9, IFI27, SOX7, EMX2, TGM1, SDR9C7, FURIN, CYCS, SHB, ARFGEF3, CTSB, TRIM14, FUT2, PI3, GSTM3, MFHAS1, SLC60A1, KLK8, GDPD3, LIPG, GSTM2, NOD2, PSMB5, GABBR1, CAB39L, DEFB4A, RSAD2, MAML2, CDC25B, ADAMTSL3, IL13RA1, IL36RN, FAM162A, KLRF2, HPSE, DSG3, EIF4A3, AASS, PCP4L1, SPRR2D, FAM13A, WDR72, GBP1, CSTB, LGMN, STIL, ARG1, LRP8, PTPRE, NCAPH, OSMR, SLC39A6, TMEM40, UGT1A5, MKI67, AHNAK, DLGAP5, BBS2, LRRC8B, IFI44, DIO2, PPARGC1A, TICRR, APOL1, TMEM45A, SLC25A5, OASL, MPZL3, HEPHL1, CRABP2, KCNK10, TPBG, PNP, TNFRSF21, PRLR, RNPC3, SMAP2, SPRR2A, TRIM22, PIK3C2G, LAMB4, ARHGEF26, RORC, FBXO10, S100A8, OAS2, DDX60, IVL, MYO1B, OAS1, CXCR2, C14orf132, KLF8, IDO1, MREG, ATP6V0D1, KRT77, CGNL1, PPIB, TPX2, CD274, ALOX12B, ZC3H12A, GPX2, S100A11, GGH, PCSK9, DMD, IRF8, SGK1, CDH3, VDAC1, ZNF577, S100A12, UGT1A3, SERPINA1, RIGI, CTSC, NR3C2, KRT6B, CERS3, IL4R, SLPI, LRG1, EHF, PIP, KIF23, PPP4R1, TMPRSS11D, IFIT3, CACNB4, GPR12, ABCG4, SPRR2G, S100A9, PLA2G4D, APOL2, KCNJ15, GJB2, CXCL1, UGT1A10, MYH14, CERS6, TYMP, EPHB2, PCSK6, SQLE, UCHL3, KRTDAP, PGD, CFB, CNFN, SLC5A1, NPHP3, MX1, TCN1, CCNB2, HYAL4, FOSL1, CLDN1, SUSD4, SLC8A1, GSTA4, MAMDC2, MYD88, IFITM3, RNF11, AHCY, PGM2, BZW1, NABP1, CTSD, CSTA
